Paper: PMC13655640
Gene lists read by software from the paper's tables and supplementary files (Rummagene). Names were converted to human gene symbols, whatever the organism studied; row order is not kept.

Column: v1.xml-TABLE_4-Gene
Genes (6): MAP2K2, IL17A, GAPDH, CREB1, TP53, MAP2K1
